Paper: PMC13500532
Source: Rummagene, which extracts columns of genes from supplementary tables. Genes are given as human symbols even where the study used another organism, and not in the table's order.

Column: 41598_2026_57063_MOESM1_ESM.xlsx-Supplementary_Table_5-Supplementary_Table_5_Strain_mixture_samples
Genes (13): RPS13 RPS15 RPS16 RPS17 RPS18 RPS19 RPS20 RPS21 RPS23 RPS27 RPS28 RPS29 RPS5
